Paper: PMC4246558
Source: Rummagene, which extracts columns of genes from supplementary tables. Genes are given as human symbols even where the study used another organism, and not in the table's order.

Column: 12864_2014_Article_6671.pdf-7-Name; 12864_2014_Article_6671.nxml--Name
Caption: upon different sets of target molecules, likely mediating different biological effects (Figure 4, Table **3**)  Predicted upstream regulators after ONCATF4IFNGP38 MAPKTP53ALDH2ACOX1
Genes (5): IFNG, ACOX1, TP53, ALDH2, ATF4
